Paper: PMC12448026
Gene lists read by software from the paper's tables and supplementary files (Rummagene). Names were converted to human gene symbols, whatever the organism studied; row order is not kept.

Column: mmc3.docx-6-Genes
Genes (6): BMP2, CTSK, GAPDH, MMP9, RUNX2, TNFRSF11B
